Paper: PMC10809658
Source: Rummagene, which extracts columns of genes from supplementary tables. Genes are given as human symbols even where the study used another organism, and not in the table's order.

Column: 12872_2024_Article_3711.nxml-Table_2-Gene_symbol; 12872_2024_Article_3711.nxml-Table_2-Ensembl
Genes (30): APOL1 ARL4C BARD1 CSKMT EIF4A1 EIF4A2 FRAT2 H1-10 H2AC20 H2AC21 IL6 KLF2 LYZ OTUD1 POU3F3 PPP3R1 PTCH2 RACK1 RPL13 RPL13A RPL27A RPLP2 RPS3 RPSA TAF1D TMEM107 TTI2 USB1 WDR74 ZFHX3
